Source: Rummagene, which extracts columns of genes from supplementary tables. Genes are given as human symbols even where the study used another organism, and not in the table's order.

Genes (1434): GADD45B NAA25 VPS26C H2BC6 RGPD2 XIRP2 MEOX1 ATP8B1 RAN PEG10 CTDSP1 SGPL1 XPR1 WFS1 TFEB PDZRN3 ATXN1L PDK4 ZNF232 TBC1D3B DUSP7 XIRP1 CYB5R3 STX3 GAS7 ESRRG PFN2 FAM13C HEYL ARVCF FNBP1 MYOG ORAI2 NCAPD2 GATAD2B MED7 SEC61A1 MLLT11 GOLIM4 TARBP1 STAT3 STX7 RASAL2 CLOCK LSP1 TBC1D3L ZNF706 PIP5K1A ACSL3 PYCR1 MAPRE1 OGT FASTKD3 MRPL42 NDEL1 SELENOT ISOC1 MPHOSPH8 BLOC1S6 ZNF281 RHBDF1 JAG2 ZNF514 DENND2C SLC7A8 ABCA7 ZDHHC17 CD248 CHD1L ATP9A HOMER2 SACM1L UBAP2L RAB1A KALRN CDC37L1 CHST15 ACTC1 ZFAND5 ARMCX3 IFI6 AXL SMC5 MYO1B IL18 YJEFN3 LRRC52 RANBP2 ZNF652 CEL ABCC2 NAP1L5 CXXC5 ARPP19 CPD PCDH9 BRAF MAP3K4 ZNF182 LATS1 HK2 TNFSF10 HSP90AA1 SH2B1 GOSR1 TMEM131L SF3A1 ACSF2 SLC6A6 MPP7 KLHL34 PLEKHA1 CCN1 SNX9 GPR153 NFATC3 BCO2 SIKE1 IRF2 GID4 VCPIP1 KSR1 DOK7 ERFE NPIPB2 ZNF76 TEX2 STAMBPL1 VWA1 CASP8AP2 BCLAF3 MYL12B CLTC SRSF1 AMMECR1L BMP5 DBP GABARAPL1 ABCA9 LNP1 MED13 PPP2R5A CRYAB SHC3 RHOBTB1 SLC39A10 N4BP2L2 PRRX1 NINL C1orf162 ERG28 ARHGAP17 NEU1 SDC2 HOXA3 PHLPP2 KDM5C CNKSR2 KLKB1 TENT5B C8G RALGAPA1 RASL12 TRIB2 ACVR2B TTC3 C9orf85 CX3CR1 CDKN1A FGD5 SLC12A2 ENDOD1 SLC2A11 FAXDC2 NOL3 HAPLN3 TET1 VAV3 ARMCX6 SLC27A1 PPME1 ZIC1 EAF1 CTR9 VAV2 KCNQ4 WDR89 SEPTIN8 TMEM131 FNBP4 PPP1R37 ZNF362 PLAU SLC1A7 HOGA1 PAICS HSPA1B PMP22 ZNF207 LYPLAL1 KCP ACOT9 IRS1 CASZ1 F8A1 FLRT2 MAX PMS1 CLCF1 USP28 MAFB SESN2 NRIP2 CDC42 KLHL9 CDK11A POFUT1 RFESD KLF14 PANK3 LRRC38 YES1 MARCHF5 VWA7 PLPP1 RRS1 ACOT8 DNAJB4 DBNL BBS5 S100A6 GSDME CREB5 CHST3 SPAG9 MKLN1 MKRN2 ECD CAMK2B NKX3-1 RGPD3 PPM1D NEXN MSL1 ZNF174 RAPGEF2 COL4A5 ZNF429 TPCN1 TFPI FLNC CPXM1 TEK ADAMTS1 SLC36A4 PLK2 GAB1 DCTN5 TMEM60 SLC38A6 GK ZNF618 DIP2A DDX18 PREPL SLMAP ANO8 DDX5 ADAMTS19 GBX1 ITGAV SOCS3 GRAMD2B MTARC1 ZDBF2 PLCL2 TSC22D2 RABGGTB LMTK2 MTMR3 PJA2 DCUN1D1 LOXL2 CLEC2B TSC22D3 SORT1 TP53 SLC49A4 MYO7B MIA2 IFT140 SPTSSA TUBB2A STRN MBLAC2 USP40 TDP1 TRIM65 RSPO3 CRIM1 TRPM7 PER3 CD151 KAT2A NCS1 RILPL1 FGFR1 DDX39A PTPN14 ENPEP NR3C2 ATP11B SNX21 DYRK1A SLC43A1 ZNF280C CRK PPDPFL WDR26 OSBPL10 DVL2 GREM1 NUP153 TP53INP2 CHP1 NUP37 PPP2R1B MASP2 CCT8 WHAMM TNFAIP2 FAM110B CCDC107 SAMD13 ABCC10 GPLD1 ARHGEF37 AAK1 PBX1 CTIF PTGR3 KMT5A ZNF827 FAM20C SEMA3C QSOX2 MAST4 ERRFI1 KLHL41 SYNPO2L SIX2 MINK1 H2BC5 ZBTB46 SLC15A4 ADCY7 RMI1 FRAT1 TENT5C SNRK MYOT ATF6 ZC3H6 ACYP1 CECR2 ST3GAL6 DORIP1 GCLM AGAP2 MDGA1 GADD45A TAB1 MCF2L2 HDIP1 RGPD8 FZD10 INSIG2 CRISPLD2 LYAR GPAT3 PTGER4 ZNF579 ARID5A ADAMTSL5 RRBP1 WEE1 DGKD LATS2 ZSWIM6 AP1G1 SCARF1 LRRC37A MGME1 HM13 FRMD8 CRYBG3 TRIM38 DMWD ZNF274 PLEKHF1 MTRES1 CLCN5 TAF4B LRFN4 DTX2 CDK11B RAB21 PVR RBBP9 DIP2B F2R TRO TMEM39B CALU ZNF91 SOCS7 WBP1L TLR4 WSB2 TMEM205 USP42 RNF144B OTUD1 HCN3 VPS37A TRAFD1 CDK12 P2RX6 HSP90AB1 NFIL3 FZD3 SPOCK2 ITIH2 DUSP11 RIF1 CDH24 PTMA CLK3 RGS2 ZMYND8 RIPOR3 SURF6 TRIM7 SMYD4 NAA40 FAM219A MIF4GD IRF2BP2 NUDT4B LEMD3 ACOT13 IL31RA NPAS2 NUAK2 ABCC6 C11orf24 TBC1D3 ABHD3 SH2B3 KPNA2 TFIP11 BHLHE41 ETV6 PTPDC1 ZMIZ1 NOTUM UBA2 NAT9 P2RX5 ITGA5 SEC31B KLF9 MCU LPGAT1 ARX HSPH1 TENT4A FSD1L MUC20 ZNF423 FOXD3 SLC9B2 MICALL2 DIAPH1 TNRC6C PICK1 B4GALT1 LDB1 BEND5 TUBB6 SUMF2 NRAS RGPD6 PATZ1 PEX13 BACH1 TEX264 RIOX1 NFKBIA UBTF HTT CYP27A1 MTRF1 MLIP ARK2C CCNJ NOP2 B3GLCT BMPR2 CLDN12 RUNX1 NUP210 FLNB RAB15 EN1 SEPTIN1 KCNA7 TTC32 DNHD1 ZNF367 ZNF74 KY RERGL MAP4K3 ZNF480 PTPRE TBC1D3H USF3 CPED1 ZBED5 MIB2 CFL2 SPATA25 GPSM2 STK17B COL4A1 BRD1 PICALM TUBGCP3 CDCA7L POLR2A SAT1 ST6GALNAC3 FEM1C UCK2 TCEANC ZNF774 FGF9 CCL2 BMP6 HMGXB4 AVIL SLC9A2 ARFGAP2 TAF3 CHSY3 RXRA KAT8 SPEN KLHL33 WASF2 CIART HOXA11 RSRC2 ZNF697 PTGFRN PPP1R27 POPDC2 C14orf180 DYNLT1 BZW1 CSF3 FBXO34 SNX27 AFF4 KDM6B SERPINB1 FAM53B USP21 PAQR9 PUS7L SRSF6 ITGB3 NPIPB9 CAPN5 SLC35E2B MAPRE2 SRSF8 TUBGCP6 FGF6 IMPDH1 TMEM38B AUTS2 BTNL9 DHX15 CCDC141 RCAN1 LETM1 MAP1A DYNLT3 DTX3 TOP1 KLHDC1 TXLNG TNRC18 LBX1 CRTC2 RGS14 DDIT4L FBXO32 PLEKHG2 JUND MBTPS1 FAF2 ADD2 RRN3 THOC6 ZMAT5 FBXO46 ENPP5 KBTBD2 ACTN2 ARL6IP5 OGFOD1 ALDH1A3 HSPA5 SLC29A1 IFRD1 CUL4B RGPD1 UBAC1 SMAD1 SGCG SMC3 LSMEM2 ERO1A ABRA NFYA SAMD4A HBEGF MYH9 SLC38A3 NHLRC2 WDR1 TSNAX SLC37A4 TBC1D3K MYLIP CA4 TMEM94 JADE1 ZDHHC8 CERS1 ZBTB49 GPSM1 IDH1 PTEN ANKZF1 ZBTB10 IL3RA INHBE HPN EIF4A3 AGFG1 SYT7 MAML3 RFNG ZNF292 IL1RAP STARD7 TBX3 ASB2 PTGDS CTH CCSER2 DUSP16 HYLS1 ARHGEF12 AMPD2 MAU2 MAGI1 ZNF148 SLC18B1 SH3BP2 ZBTB18 PRR12 ZNF493 KIF21A INTS11 SPAG17 XYLT2 SIX1 PKDCC ASAP1 NUDT4 NPIPA5 PSMD11 HOXA9 FZD7 STRIP2 SH2B2 NR1D1 TBC1D3C FADS2 KANSL1 THRA FNIP2 TGIF1 IAH1 MAP3K14 SNPH FNDC3B CARM1 CPEB2 HSD11B2 KIAA0232 RGMA YWHAQ ZNF692 SORBS1 TMCC2 SON CLCN1 LRIG2 SPATS2 THBS4 TNFRSF1B TMEM266 MEAF6 TPPP PHACTR1 IL1R1 TRA2B AMPD3 G3BP2 THAP11 VASP RBM14 STEAP3 SIPA1 TJP1 ADGRE2 POLH FKRP THRB MAP3K1 CTXN3 TGFB2 HSF4 TIMM8A MEST SEC24A BCL7A CPEB4 GAREM1 RBM38 ATXN2L ORC5 RETSAT SYNGR1 FILIP1 PRKCE CNOT9 AGTRAP SFPQ MACO1 NFIB DDI2 MTSS2 BHLHE40 LAMB1 TESK2 RNF38 EMP1 CD58 ZBTB37 TSHZ1 CTCF APPL1 EIF4G2 SLC25A40 HDAC5 RCOR3 DTNBP1 CCN2 ENG BAHCC1 ITPRIP ANKRD1 MYC ZNF507 ABCB4 LRRC2 IGFBP2 ABI1 HOXA5 RRP12 MAFA PLEKHM1 RPAP2 NPIPB3 WNT4 C1orf35 BICD1 MRTFB ZNF22 FBXO48 CD63 PPOX C19orf44 RNF41 ZBTB43 PDE10A SEC22B HSPA1A ZFHX4 ELF2 RUNX3 SMIM14 PIDD1 HSPB7 AHSA1 GANC RNF207 FMNL3 WDCP FIGN PPM1B MRC2 ANKRD11 RGPD5 PPP4R2 AP1S2 GDAP1 STAB1 COLQ RIMKLB EPC2 PIK3IP1 TP63 CUEDC1 SP110 RNFT1 ZBTB38 CMTR2 NPIPB5 PALD1 RNF103 TBC1D15 ING2 SIK3 PI4K2A SH3YL1 NEDD4 TNRC6B UBQLN1 ABHD5 KLHL40 GCNT4 JUP SIN3B FYTTD1 SIRT4 PPARGC1A FLVCR2 USP2 SLC29A2 ABCB1 MIDEAS PIGZ ATXN7L2 KCNIP2 DDIT4 RBM20 BMPR1A GPANK1 MIS12 ABCD4 BMP8A SELENOI ACIN1 CTPS2 SYNE2 EPHX2 MFGE8 CNNM2 RAPGEFL1 IGIP FBXL22 SCARB1 TAS2R4 LIMS1 CCNC ST7 HSPB8 MVB12B SCN4A TRMO AOPEP NIFK FTL ATF1 DNAJA4 ECHDC2 SIK2 SMAD3 PDLIM4 KCNJ2 NCEH1 ZNF251 FAM20A TAL2 DSE IFT27 ZNF445 DAB2 FUBP1 NGFR PRKAG2 PPRC1 FBXO3 PDP1 DUSP14 MYO18A TBC1D3E SUFU OPHN1 TOB2 DIPK1A TRPV3 SLTM HOXC10 MTSS1 CAD DTX4 KDM4A ACVR2A UGGT1 IQGAP1 FAM174B CLEC2L MEDAG SLC1A3 SLC66A1 FASTKD2 SCX PPP2CA ARMCX1 ZNF77 PI4KB TGFBR1 SDC3 H2BC18 BBS2 LZTS1 PTGIR RNF145 LRRC4 RLF CAPN2 PTPN1 SLC22A5 DDR1 OSBPL9 PROX1 RNF128 RSU1 STON2 USP31 TMEM120B KIAA1217 USP47 PIK3R1 GLCCI1 USP54 GPRC5C DEXI CYP2E1 BAZ2B OSGEP PLEKHA6 PLGLB2 SGMS2 CENPN SLK RSF1 KRAS H4C15 ZNF747 DCAF10 GALNT16 RNMT NEDD9 NPIPB6 SYNE1 GRIP2 GAPVD1 BACH2 SLC36A1 ZMYM3 ENTREP1 CRY1 PHF21A CD164 TBL2 TMEM164 LRRC8B MAFK SCN3B FMO2 PNPLA8 LBP HNRNPU G2E3 SLC4A7 KANTR PILRA HEY1 CZIB FRMPD1 PKIG PCIF1 ENAH MAPK1IP1L SLCO5A1 GLRX2 TIAM2 SYNPO2 VASN ANKRD54 NPIPB4 KLHL38 ASB16 NPIPB13 SMAD6 VAMP2 DYRK2 PPAT RND3 ITGB6 GXYLT1 ITIH4 GDPD1 SOS1 DNAJB5 H6PD PRAG1 ZNF862 IGSF9B MDN1 RAB30 DLG5 TUBB8 PRUNE2 RBMXL1 HMGXB3 MSN BEGAIN AMD1 BICC1 CCDC17 YWHAZ FGD6 CCDC121 THNSL2 PI15 SIK1 SNX14 MRPS23 ARF4 ARHGAP1 PTPRS NPIPB12 ZNF385B SOCS6 NPIPA2 ZFY ARHGEF10L SLC38A4 RREB1 ZCCHC2 PIK3C2B MAP3K9 C11orf96 NPHP1 HIC1 FAM177A1 RNF34 MBD6 TWNK NEO1 MFAP3L CTDSP2 ZNF614 HAS3 MYO5C NPIPB11 SIM1 ARID4A LNX2 RELL1 EBF3 ZNRF1 CCDC32 RNF121 EIF2AK3 MBIP ANXA3 DCAF15 PNRC2 RPRD1B KRCC1 BRF1 CSRP3 MYL12A RNF115 GADD45G PPIL4 RAB27A HNRNPA3 PDE4D GASK1B PER1 PDE7A UBXN11 UBR7 REPIN1 QKI AFF1 FAM131B PPM1G NIBAN2 CTNNB1 HIF3A UBE2QL1 POMT1 H4C14 UBR5 TUBB4B KDM5B KCTD6 ARHGAP29 FUCA1 LAMC1 TBC1D3D PIM1 PRR33 DUSP4 FMNL2 CCDC136 RBM39 SPRY4 KCNA5 SMG1 TNFRSF12A RHEB DUSP8 ENPP1 RRAS2 GTF2IRD1 LAMB3 ZNF335 EBF2 PKN3 MARCHF1 GTPBP1 VPS45 ST6GAL1 TBC1D22B LARP4 RTN4RL1 IMPA1 EHMT2 PHF3 RBM8A MAFF C1orf174 SOBP SMURF1 STAM FNIP1 RASSF8 ZNF532 CKAP4 ANKRD37 MUC4 EIF1AX ZC3H12A TNFRSF10B SLC13A4 ITPR3 CHPF2 PLIN2 PPM1L KBTBD8 B3GNT5 SLC38A1 TPST1 COX15 NR1D2 ITSN2 OTUD7B VDR SLC46A3 GMPS ZNF395 TMEM245 UBE2J1 LILRB4 ZNF408 KCTD21 DSEL DUSP10 ADGRE5 HDGFL3 AMY2B RBMS1 KIAA1755 HSPE1 ATF3 SDCBP PAAF1 LIMS4 FAM78A NUP188 KIAA1671 TBC1D3I RUBCN NR2F2 RGPD4 SDC4 AEN EGLN1 CYLD CNOT6L ABHD6 PAK4 AMIGO1 CEP85 UBALD2 LRRC66 CYB5R5 AGO1 TRIM14 SHCBP1 PHLDA1 HHATL ZBTB40 HSPBAP1 ZNF317 MYL12BP2 LRCH3 GAR1 CAMSAP2 STIM1 GCFC2 SBK1 ZNF12 SRSF10 RBM12 S100PBP ZNF79 PDE4A SPTAN1 C2orf69 CLIP1 PHKG1 CSF1 KDM2B PITX3 TBX6 RICTOR CHRDL2 RNF146 BRD3 TUBB8B P4HA1 H4C8 TTPAL ICAM1 CCDC112 TRMT2A MIEF2 CDPF1 TNC EIF4E2 ERO1B ZNF746 KLF11 LONRF3 ABCA5 MAP3K5 CYSTM1 CORO1C ABHD2 CBFB PSME4 RBM33 NFAT5 AGO2 MXRA5 CSRNP2 FN3K SPOP NR4A3 TMEM150A FAM117B DYNLL1 DISC1 CHD9 NPIPB8 CCDC127 LIMS3 ATP2B1 TRIM32 SUSD6 RGMB P2RY6 PDGFRB AGAP9 LAPTM4B PPM1F FLYWCH1 ZNF346 NAA15 PRG4 CEP170 FCN3 KLF10 PAG1 BMP2 PKP1 C3orf18 GTF2H5 SHISA2 SSH1 LMOD2 PLK3 CIC PTPN4 DNAJA1 INTS6 SRGAP3 TBC1D3G ATF7 DDX3Y AGAP4 LMCD1 ELF1 GPATCH8 TBC1D3F HIRIP3 MLLT10 NATD1 RAI1 HDGFL2 SLC35E4 NES BIN3 TLE4 NUMA1 PLEKHM3 PEA15 AMER1 TRAM2 SNN HOXA13 FOXP2 NRBF2 ALPK3 GPIHBP1 SLC45A3 OSBPL8 AFAP1L1 FBXW7 EXD2 RNF216 PPP2CB KIAA1191 GJA1 VGLL2 SSBP3 CMTM3 L3MBTL1 SH3RF1 ZNF213 ZBTB21 NKAPL PITX2 CTNNAL1 ANGPTL2 TEF DIXDC1 TPM4 DCLK3 CYP2J2 ZNF106 ATP1B2 GOLPH3L H2BC21 ASB5 VPS9D1 JAK2 SAFB2 SVEP1 AZIN1 BBX PHLDA3 FJX1 MYL6B ETS2 RDH13 AKT3 TSEN2 SENP8 C5orf24 BMP2K MEIS1 RPP14 CYRIA NDRG3 ZNF35 KPNA1 LRRC14B BCCIP WIPF3 CEBPB ARID3B OSER1 NCF2 TNFAIP3 EEF2K NPIPA9 B4GALT5
Column: 41598_2021_3393_MOESM2_ESM.xlsx-RRHO_-_ECC_B1_vs_B2-Unnamed_1
Caption: ‘single-bout’ study9, 234 (93%) were identified in the current work and 97 of these (4**1**)  Supplementary Information 2

Genes (544): VEGFA SNN DYRK2 DVL2 NOTCH2NLC DDI2 QSOX2 SAT1 NR4A3 NAGLU TLR4 RRAGC CLIC4 ATP1B2 IL17RD NBPF9 GABARAPL1 TBC1D8 TESK2 CHST3 MYO7B SLC35E2B CDYL2 MYO5A DAAM2 RAB7B MXD4 SYNJ2 FOXO1 TNFRSF8 KLHL9 VGLL2 CBX7 ZFHX4 WLS PDE4A IKZF2 CDR2L AXIN2 RBM20 ARK2C NPIPB2 ZNF317 LINGO4 ARHGAP28 MEGF6 IP6K3 WDR37 SGPL1 ATP1B3 COL4A1 USP36 MAF MIEF1 DEK ANXA3 CEP170 SETDB2 TRPM7 URGCP CLTC SOCS7 ESYT1 CIC CHMP1B SMURF1 PHC2 PDE4D KLHL33 NDRG3 PPARGC1A TRIM63 ENG WASHC2A MAFF TM2D2 ANGPT2 NPIPB13 FIGN PYGO1 STOX2 SEC61A1 AAK1 NFATC3 MTPAP CYP2U1 LYSMD3 SOS1 KIAA1755 RHOBTB2 CDKN1A VWA1 BAIAP3 ZNF74 PODXL DDIT3 SCARB1 DBP PPM1F IDI1 NPAT CHST15 NEDD9 ABCA5 BCL6 NBPF14 ACTN4 ZNF304 GPSM1 DIPK1A CCDC68 KANSL1 RAD9A ZNF320 LONRF3 GPR176 INTS5 PPTC7 SELENOI CYREN CSF3 ZNF256 IRX3 MPZL2 MAP3K9 BRD3 PRR12 DBNL WFS1 SEPHS2 HOXC8 GGNBP2 PIK3IP1 RBM12 NIM1K PTPRR SUFU VPS18 PDGFA ATCAY HMGXB3 NIBAN2 UBR7 ABRA GATD1 MECOM MIEF2 SOX4 MAPK1IP1L NUP210 LPAR6 TMCC2 RAB7A PELI3 PLPP3 ENAM ESRRG TOR3A ST6GALNAC3 NMRK2 TKT DOK7 PPP1R3B CAPN15 BCL7A ZNF766 UAP1L1 PDE7A SIPA1L3 TANC1 RASSF5 NR1D1 DIXDC1 EPN1 KCNIP2 PKDCC HSPA1A PARM1 SREBF1 FLCN CD14 PPP1R16B GADD45A ETS2 ARF4 AVIL RNMT TNFSF10 PDE10A PERM1 MAP3K14 DHRS3 CBFA2T2 TPCN1 CAVIN4 PLEKHG2 DENND2C KLF11 SH2D3C DUSP7 CLSTN1 NANP PREPL KLF3 FBXO10 MUC20 BTG2 JUN KCNJ2 KLHL30 ZNF540 ZNF551 PALMD SH2B3 SLC22A5 RBM39 TANGO2 ZBTB43 FGD5 FNDC3B UBE2D1 SOBP ZSWIM5 ARL10 AFF4 EOGT DCAF8 APMAP GTF2IRD2B SMAD3 EBF2 LARP1 QSOX1 CTDSP2 SLC35B4 ITGA9 ESR1 FAM13C LRRC52 CTH NBPF26 DCLK3 ERFE TSC22D1 MPP3 PALD1 NPTX1 BCL10 LSM14A VSIG10 CRK TOLLIP RTTN TTLL4 PPARGC1B NBPF20 VGLL4 ATF7 HK2 ZNF76 CASTOR2 ZHX2 SMG1 NAP1L5 FAM110B NFIB COA7 DIDO1 LATS2 KCNQ4 MYH9 RHOC CRIM1 SPRY4 PIGW ANO2 IER5 GAB1 IGSF9B KLF7 KY SPSB2 PKN3 CARM1 HOGA1 KLHL29 LRRC66 SLC38A2 BRAF ZNF618 FCN3 FBXO48 NEDD4 TMEM140 STIMATE MID1IP1 LARP4 RRBP1 STAB1 WSCD1 TNFRSF1B FAM117B SEPTIN1 USP51 LRRC3B SH3BP4 C8G BAHCC1 LRIG3 ABCA1 CX3CR1 PKD1L1 ITSN2 PXDC1 TMEM131L SLC16A9 PTGIR BICRA BHLHE40 NPIPB12 ASAP1 ZC3H12A CIART NKX3-1 BSG SPTSSA NUPR1 SLC9B2 STC2 NBPF8 MAD2L1BP ESRRB UBR5 LCAT MARS2 PPP2R5E BMP5 PKP1 PPP2CA XPO1 VDR NBPF10 ADAM15 TP53INP2 NR1D2 CD300LG H6PD ST3GAL1 ZNF395 NFATC2 SLC3A2 MKRN2 PRAG1 CBFA2T3 VAMP1 ABTB2 ANKRD23 USP31 GMPPB ARFGAP2 MYOF POLR2A KLHL31 ZMYND8 REEP2 RUNX1 NPIPB4 SLC25A5 SLC12A2 RBM14 PER1 TACC3 FAM20A BOLL HDAC9 TMEM50B TECPR2 CPT1B RIMKLB SERPINB8 ZNF527 TMEM33 PITX3 POR IMPDH2 NOTCH2 PPP1R3C FRRS1 SVEP1 SSBP3 INMT ZDBF2 ZC3H6 BCAS2 KLHL21 TEK SDCCAG8 ZNF225 PMP22 RUNDC1 GTF2IRD2 TARBP1 NPIPB5 RRS1 PSD3 SLC38A7 NRP1 FAM124B ITPR3 PITX2 FLNB MRTFB CD58 ADGRA3 ZSWIM6 KCNC1 CYTH4 KDR ACVR2B MOCS1 FJX1 ANGPTL4 RTN4RL1 LAMP1 ZNF697 SLC66A1 HSD11B2 SMPDL3A ARHGAP26 LGALSL PRICKLE2 GRK5 PRKAG2 CAMSAP2 FANCE MKRN1 CDK11B TSC22D2 NFKBIA ENPP1 ENOX2 PCNT NELFCD RAB3D ADARB1 SIK2 TRIM25 CECR2 GAB3 TP63 GFOD1 SEMA3G RNF114 TSHZ1 ZIC1 PLIN2 KIAA1217 PMAIP1 FKBP5 GLCCI1 ABHD2 PLCL2 MCL1 PIM1 SLC29A1 AGO2 PPARD THRA TRIM27 ZNF44 SLC38A4 DNAJC3 ABCG1 ATOH8 TINAGL1 RASD2 FOXN2 CRY1 NPIPB11 YWHAZ RHOBTB1 ALPK3 ZNF207 ZNF552 SLC38A1 IRF2BP2 LSS PTTG1IP CORO1C NINL DYRK1A VOPP1 SLC25A29 CLDN12 NUFIP2 MEOX1 IST1 TMC6 PTPRG PRKCE TTYH3 TRMT5 TPM4 ASAH1 P2RY6 ANKFY1 APBA1 NKRF MLPH PINX1 GNAL ENTREP1 VASN PTBP2 HSPA1B MGA OSGIN1 GADD45G ARHGAP29 NSUN4 AMOTL2 NRROS IRS1 WDR81 FNBP4 PHYKPL TRAM2 NPHP1 CSK ANGPTL2 TAMALIN GINS3 MGME1 TRIM35 ST6GAL1 SLC25A13 SLC6A1 MFHAS1 PTPN14 MSN C1orf198 CCDC80 CA4 PRODH
Column: 41598_2021_3393_MOESM2_ESM.xlsx-RRHO_-_CON_B1_vs_B2-Common_unique_gene_lists
Caption: ‘single-bout’ study9, 234 (93%) were identified in the current work and 97 of these (4**1**)  Supplementary Information 2

Genes (546): FCN3 PINX1 DYRK1A FAM20A ZSWIM5 NPAT CIC GADD45G DCLK3 PRKCE RBM39 ZNF74 VPS18 CLTC SEMA3G TRIM25 RIMKLB NBPF14 QSOX2 PKP1 CLIC4 CIART ESR1 RASD2 MEOX1 TANGO2 NRROS DYRK2 XPO1 RHOBTB2 KCNIP2 DBP PRAG1 ZIC1 PLCL2 BCL6 SLC38A4 USP36 HSD11B2 CD300LG CSF3 SLC6A1 ATOH8 ATCAY PPP1R16B VGLL2 SSBP3 KLF7 CYP2U1 TRIM27 AXIN2 NFKBIA RAD9A ARFGAP2 NANP RNMT PLPP3 MAFF PRKAG2 RUNX1 ZC3H6 ZNF256 MAF AGO2 PALMD TMEM50B SPTSSA FRRS1 PPARGC1A SH2B3 FNBP4 SH2D3C SOCS7 STIMATE ANGPTL4 TM2D2 PHYKPL SH3BP4 RRS1 ENG VAMP1 TMEM33 HK2 FAM124B SLC38A1 ZNF395 NELFCD SYNJ2 CAMSAP2 MAPK1IP1L PSD3 TRIM35 CPT1B MFHAS1 ANO2 DOK7 ZNF697 ABCG1 PDE4A TSC22D2 POLR2A CYREN SLC3A2 WDR81 GADD45A ENPP1 DVL2 NFATC2 ITSN2 ARK2C RUNDC1 EOGT MKRN2 AVIL PPP1R3C PLIN2 VDR AFF4 STOX2 KY LGALSL TNFRSF8 IRX3 ERFE MTPAP MRTFB TP53INP2 MXD4 ANGPTL2 DUSP7 FIGN TNFRSF1B REEP2 SLC12A2 MARS2 KLHL31 NUP210 SAT1 GRK5 TARBP1 VEGFA BAHCC1 LYSMD3 WDR37 PALD1 CTH VOPP1 HDAC9 ARHGAP26 GFOD1 SELENOI SMPDL3A WFS1 NEDD4 MCL1 ARHGAP28 CX3CR1 LRRC3B PDE4D DIXDC1 SOX4 SLC16A9 URGCP NPIPB13 FKBP5 LARP1 PTPN14 LRRC52 BMP5 KIAA1755 CHST15 ANKFY1 TBC1D8 DEK PPP1R3B ZC3H12A FGD5 LRRC66 KLHL30 PTTG1IP PIK3IP1 COA7 ZSWIM6 IST1 DHRS3 C8G TACC3 SLC25A5 MYO5A SLC38A2 DIDO1 SLC35B4 POR ACTN4 FAM13C RBM14 TMEM131L SLC35E2B CCDC68 PPM1F NR1D2 PARM1 ESRRB ITGA9 NPIPB12 INMT PREPL PPP2CA SOS1 ANXA3 GPSM1 BICRA PTGIR CD14 SMG1 OSGIN1 PRICKLE2 DAAM2 FOXO1 SLC25A13 SUFU WSCD1 BCL10 FLCN TECPR2 CLDN12 CAPN15 ST6GAL1 PIGW NIBAN2 FCGR2C KLHL29 NINL SNN FAM117B RRAGC NR4A3 APBA1 KANSL1 NPIPB3 PLEKHG2 TRIM63 TPCN1 PDE10A KLF11 LSS BCL7A RAB7A SCARB1 ZDBF2 RBM12 ZNF552 AAK1 SLC22A5 ANKRD23 PHC2 CCDC80 CHMP1B RAB3D CRY1 FANCE GABARAPL1 MYH9 TANC1 SVEP1 ZNF551 IP6K3 IMPDH2 MSN ABRA ANGPT2 TMCC2 LONRF3 FBXO48 HOGA1 SREBF1 LAMP1 MAD2L1BP EPN1 EBF2 NBPF8 NFATC3 ACVR2B MLPH ESRRG RHOC VGLL4 PODXL PITX2 ZNF618 NBPF26 TRAM2 BTG2 ZNF320 DDI2 MKRN1 PELI3 IRS1 BHLHE40 NEDD9 TOLLIP MIEF1 BAIAP3 ZMYND8 LATS2 NFIB NPIPB4 PXDC1 KIAA1217 NUFIP2 CBX7 NAGLU HSPA1B PMAIP1 GTF2IRD2 C1orf198 APMAP SGPL1 IRF2BP2 MAP3K14 THRA PKN3 TNFSF10 KCNQ4 ZBTB43 ZNF766 CBFA2T2 MEGF6 ST6GALNAC3 UBR7 LCAT INTS5 NPIPB5 SLC25A29 DCAF8 PCNT NBPF10 KLHL33 TP63 RAB7B PER1 CTDSP2 ZFHX4 NKRF TEK MPP3 DIPK1A CRIM1 ARL10 GNAL NBPF9 MECOM NKX3-1 NPIPB11 MIEF2 SMURF1 TMEM140 YWHAZ HOXC8 SEPTIN1 DDIT3 NRP1 NBPF20 GGNBP2 NPIPB2 ABCA1 FNDC3B SDCCAG8 MID1IP1 BRD3 FLNB WLS CEP170 CDK11B RTN4RL1 SIPA1L3 SLC38A7 PPP2R5E USP31 PITX3 LARP4 GINS3 WASHC2A ADAM15 MGA NUPR1 ENAM DNAJC3 PIM1 KLHL9 KDR CORO1C TSC22D1 ZHX2 IKZF2 CSK PDGFA PMP22 TRPM7 TKT ATF7 PRR12 RTTN CHST3 CAVIN4 ENTREP1 TSHZ1 IL17RD DBNL KCNC1 MYO7B PPTC7 KLF3 PKDCC MGME1 NOTCH2NLC LSM14A SERPINB8 BCAS2 SLC66A1 CYTH4 PTPRR ZNF207 VASN CECR2 NSUN4 MUC20 ASAH1 NOTCH2 PTPRG COL4A1 IDI1 GAB3 RRBP1 NIM1K UBE2D1 PTBP2 ATP1B2 NAP1L5 IER5 SLC29A1 ABCA5 ZNF44 MOCS1 ZNF527 GPR176 SIK2 PPARGC1B TRMT5 BRAF VSIG10 LPAR6 CASTOR2 TTLL4 ADGRA3 ARF4 MPZL2 ZNF76 GTF2IRD2B TPM4 RNF114 ETS2 TOR3A H6PD CLSTN1 PERM1 RBM20 CA4 FAM110B P2RY6 TTYH3 ABTB2 TMC6 JUN MYOF TLR4 RASSF5 QSOX1 PDE7A BOLL CDR2L NDRG3 GMPPB NMRK2 TESK2 GLCCI1 CRK VWA1 FBXO10 TINAGL1 NPTX1 UBR5 IGSF9B SETDB2 SOBP BSG STC2 SLC9B2 GAB1 LINGO4 ZNF540 AMOTL2 FJX1 ASAP1 RHOBTB1 ADARB1 SEPHS2 CDKN1A USP51 GATD1 HSPA1A ZNF225 SMAD3 ARHGAP29 PKD1L1 ITPR3 ST3GAL1 CDYL2 UAP1L1 ESYT1 ENOX2 PPARD CD58 PRODH LRIG3 CBFA2T3 FOXN2 KLHL21 STAB1 ZNF317 ALPK3 ABHD2 PYGO1 KCNJ2 ATP1B3 MAP3K9 DENND2C ZNF304 CARM1 TAMALIN HMGXB3 NPHP1 SPSB2 SEC61A1 SPRY4 NR1D1
Column: 41598_2021_3393_MOESM2_ESM.xlsx-RRHO_-_CON_B1_vs_B2-Unnamed_1
Caption: ‘single-bout’ study9, 234 (93%) were identified in the current work and 97 of these (4**1**)  Supplementary Information 2

Genes (1826): SYNPO2L LIME1 PNRC2 HIPK3 UBXN2B KLHL29 GRAMD4 PAPPA SCARF1 ADARB1 LOC102724428 TESK2 PDGFRB SLC39A10 CYLD SIRAL2 TAB1 CDS2 LIMD1 ATP2B4 DUSP4 TRIM45 UBL3 FBXO48 PHYKPL NPIPB13 SIM2 SRP72 SDHAF4 SLC38A2 MPZL2 XPO1 DCBLD1 ADCY9 ECM1 ZNF207 SOAT1 PIGB SLC61A1 ODC1 RAN CROCC FAM219A AKNA ZNF697 NUP188 ATP9A PDGFA POLM HOXA5 NPIPB4 IGSF6 MOB1A VAPA DUSP1 TRIM27 ANGPTL4 FSTL3 RAB3A POPDC2 NPIPB2 MXD4 SMYD4 CAMSAP2 WDCP ENTREP1 PPOX ABHD5 WDR6 PPP4R1 ITGA7 DENND5A RPRD1B PRKACB SULT1A1 NUDT19 GPD1 PRIM1 SNX21 FAM131B PHOSPHO1 KLHL22 GADD45A ACSF2 SMAD6 INKA2 DDX3X CHFR WASHC2A VEGFA REPIN1 PUS7 PFKM HAUS8 VGLL2 UBR5 NPIPB9 NRAP RHBDF2 LYAR MST1 CERK HSD11B2 PLGLB2 UBL4A CSPG4 DDT ABCD4 MBP CA13 TEAD3 TMEM60 SLMAP MYO18A KCNIP2 ESRRB ZNF304 SH3BP2 NBPF12 RRS1 ZNF346 UBE2D3 TNFRSF1B SLC25A18 CIT ASAP1 ERLIN2 UBXN11 CERT1 RNMT TRIM63 FGD6 OXNAD1 KAT6B LRRC52 PRAG1 SUFU CLK3 MOCS1 FCN3 SNN MOCOS AHNAK FKBP1C ZNF76 TLR4 BMP6 DOK7 SHKBP1 CRACR2B DTX2 FUS POMGNT2 PPIE CDKN1B GMPPB MEOX1 TM2D2 IRS1 AADAT CDK2AP2 PCDH9 ARHGAP28 POMT1 KIAA1755 TCEANC MAP3K7 RBM15B RBM14 PIK3CB SLC15A4 MEIS1 ZNF274 FAM117B CCSER2 CUL9 MTERF4 PAXBP1 CLCN7 ARMC5 FHOD3 CNNM2 PCNT ITSN2 PRG4 UGGT1 EGR3 C8G AOPEP ETS1 RAB35 SPIN3 SLC9B2 STX10 ZNF106 FAM193B BRAF SMG8 NOP16 RAB40C LRRC58 RAD9A GOLIM4 SMARCD2 MIDN MASP2 PCF11 WTAP NOL3 ZMYND8 COLQ GINS3 SLC25A30 WDR1 ARVCF QSOX2 MRO RNF114 TCF7 KLF5 IKZF2 IL12RB2 SH2B1 PTPDC1 DHRS7B ABCC12 DOCK10 NT5C3A ANKFY1 AFAP1 SERPINB9 DDX55 NAGPA ZNF846 P2RX5 CCDC93 ENPP1 AMD1 CRIM1 PILRA CCDC9B LENG9 HNRNPH2 COL6A3 CHIC2 IL18 NHLRC2 SMARCAL1 MRPS17 ARL8B RHOC PLSCR1 CNTFR NPTX1 ATP11B SNX27 AXIN2 GNA12 RHOBTB1 TARBP1 ZNF275 TLCD2 GTF2E2 EGR1 GALNT16 VWA5A BCLAF1 DNAAF9 RUFY3 PICALM TNFSF13B CXXC5 CNST STYXL2 CLSTN1 AGAP2 FAM13A C19orf12 UBA2 POTEM PPP2R5E APEX1 METTL21C NAA50 ABI3BP ARMCX1 SRSF3 AGPAT2 KLHL18 MIDEAS UBAC2 CHST15 CRTC1 PERM1 MARS2 RAB3IP MPRIP STOM TANC2 ACTR3 MSTN ABCB4 AVIL FLRT3 RAB29 SMURF1 SFMBT2 GREB1 MROH5 CNKSR1 CLUH MIEF2 IFT81 ANP32A HMGXB3 ITPR3 EXT1 SEPTIN1 KIAA1191 SLC25A13 FBXW7 DIXDC1 SLC30A4 SGF29 LAMB3 TMEM129 CLTCL1 FAM20C PRKG1 COL27A1 SAMD4B IER3 MAPK1IP1L LOXL1 TTC23 SLC25A34 RPL7L1 JSRP1 CHST1 ESYT2 HEY1 DCAF15 NUPR1 RFX7 MRFAP1L1 HDAC5 MFAP3L ELF1 MARCHF6 GABPB1 RGS14 RPP25L USP2 TRAM2 MLXIPL PRORP HEBP1 ZC3H6 CHST3 RNF167 IRX5 ESYT1 FZD10 FAN1 ZNF44 TSHZ1 CTH PLXNB2 BICD1 WDR37 CLTC ZMAT5 GLIS2 SLC35F5 ZNF394 UBE2N NPHP4 STARD3NL PRKCE TRMT5 MORF4L2 CCT2 CCDC112 ZBTB40 FAM177A1 CCT8 THRA ESRRG ZNF74 TMEM158 RCN3 CHMP1B NEDD4 MGA CDK4 WDSUB1 ESR1 MYCBP2 SYNE1 BACH2 OLFML2A ZNF547 STK17A SDCBP MAPKBP1 EPC2 USP12 MAN1A1 KBTBD7 DMWD SH3GL1 DRAM1 SERTAD2 TMEM38B KLHL31 NFKBIE ZSWIM1 PAX3 SCX SMURF2 MAP3K7CL STX3 RPL22L1 CCNT1 ZCCHC17 GTF2A1 CLDND1 C9orf85 FOXO1 PIM1 SPINDOC MYO19 ACSL4 CCT5 KLF11 NIBAN2 BCAR3 COX15 NPAT MLIP NRROS MCF2L2 MYF6 RANBP10 PTPN14 MKNK2 CDC14B ANKRD2 ZC3H10 HMGB3 MTPN PDE5A SIK1 JOSD1 BMP5 YJU2B MAX REEP2 SCAF11 CD58 TMEM127 AGO2 TRA2A CCHCR1 ZNF654 TUBB8 CPED1 GNAL HSPB1 ZFP1 CTNNAL1 GLG1 ZDBF2 CSF3 MPP3 PLB1 TXLNA PSD3 DBNL RRBP1 PPARGC1B ZNF121 KY DPF3 DYRK2 ROS1 RAB21 SEMA3G H2BC18 GLRX2 GTF2IRD2 SPATS2 PITX2 PABPC3 LNP1 CIRSR ZCCHC9 NUP210 SLX4 ZNF609 VASH2 RCN1 INPP5F C6orf136 LRRC14B TOGARAM2 FOS DCPS RNF185 KIF2A CRHR2 PFN2 SNED1 ZNF766 SRXN1 SPRY4 ABHD2 BACH1 ZBTB43 IGSF9B RASD2 FILIP1 ARHGEF10L PIK3R1 IMPA1 GASK1B PIGW FBXO3 SYNPO2 DLGAP4 EEA1 RNF128 TBX15 TP53INP2 CCDC180 FAM110B IFT27 AMPD2 RBM43 SAR1A BRAT1 FGF9 FJX1 BCCIP THOC6 ZNF415 THAP7 FAAH YWHAZ RBMS1 ICOSLG TBC1D23 HEATR1 LMOD2 LSS PEX12 SCML1 BAMBI DRC3 PSMD11 FRMD3 PREPL DDAH1 ZSWIM5 ABHD18 SLC38A1 WBP1L GLUD2 CCRL2 TFCP2L1 PPM1G STRIP2 MBTPS1 CYB5R3 EMG1 AHSA1 PMS1 NPIPB5 RNF34 ZNF441 NAP1L5 TRPM7 H2BC21 CD151 SMARCA5 SIM1 RGPD1 ILF2 UAP1L1 FGD4 PAPOLA PTPRQ SLC2A11 NPIPA2 ICMT CEP170 ZNF844 SLC36A4 JUN ZNF251 LDLRAP1 CNIH4 XYLT1 GPRC5B ADAMTS19 SEMA6B RNF157 LAMP1 KLF3 APLP2 AMDHD2 ATG7 DNMBP MAFA OTUD1 CSNK1A1 FAM3C UBE2QL1 ETS2 WDFY4 DPP4 STON2 AIF1L MAMSTR CORO1C RUNX2 ARHGAP24 CDK11B MEGF6 PRICKLE2 GOSR1 RHOJ NPIPB6 TBX3 CITED4 CCDC136 CHD1L NANS NPHP1 ZNF354C ZNF12 INPP5B MGAT5 ANGPTL2 AUTS2 C1orf216 COG3 TRIB2 LTBR ZNF250 IPMK TMEM68 KCNIP3 RIMKLB CBX7 FLYWCH1 DNAJC3 NKX3-1 CD84 RRP12 DAPK2 SLC66A2 PECAM1 MBNL2 TEP1 CYSTM1 UNC13D MOB3C JUP SLC25A27 PLPP1 TTC17 CYTH2 HIRIP3 ARMCX3 BAHCC1 CFLAR GPR68 NPIPB8 H4C15 KCNC1 SARS2 IRX3 BCLAF3 PDE7A SMC1A PDE4A TAFAZZIN SYNCRIP AGO1 SETD6 GNL3L PACS1 MED13 SPATA13 PANX1 UBALD1 SDC4 NOC3L SLC37A2 PTCD1 CNDP2 GNA13 P2RY6 PRELID1 TMT1B SLC35E2B LGALSL PLK3 KPNA1 NUDT17 KLF9 ZFHX4 TCERG1 NAT9 GREM1 ZBTB3 TUBB6 NUFIP2 ENPP5 NFAT5 PALD1 ZIC1 ALDH18A1 UBE2R2 PDE4D GPSM1 ZNFX1 BCL7A FBXO32 VCPIP1 AP3S2 SIPA1L3 CRK TNFRSF1A TAF1D AP1AR KMT5A PPARGC1A PIGA MYH9 TBC1D10B EGLN3 NKRF TMEM214 GAREM1 RPN2 LGMN ZNF292 SH2B3 MCM8 SLC11A2 COQ10B GPR176 ST3GAL5 DAAM2 HS1BP3 USP28 GPR157 RERE HMOX1 MBNL1 CYP4X1 DUS3L USP13 CCDC71 PELI3 CIMIP2B PMAIP1 SMC5 DGKZ TMTC1 CIC MGST3 PINX1 FSD2 PI4KB MTNAP1 PUS3 LPIN1 GLCCI1 DST CHD2 PEG10 RNF144A CSRNP1 SOS1 KLF16 EPAS1 VWA1 SAT1 ABRAXAS2 HOMER2 UBAC1 AAK1 USP42 ACVR2B LCOR PTGFRN PPM1F PKN3 ZNF552 AMPD3 WNT11 UBE2O RUNX1 SPPL2A HIC1 RIF1 SIK2 PRRC2C MIS18BP1 SOBP HPDL SELENOT DCLK3 CEP76 PDE10A SMARCAD1 PIDD1 HECA THNSL2 MBD6 PLEKHH1 NUP153 STK26 MEST RUNDC1 MAP3K9 RUBCN VCP SLC22A5 PNO1 FKBP1A MIB1 KDM4A TICAM1 C1orf198 RCOR3 KLHL30 CLIP1 HSPA12A SFXN1 TOR3A GTF2H1 SYT7 DNTTIP2 SREBF1 TMEM208 CBFA2T3 ZSCAN22 ZNF35 HSPB7 ANXA3 ZNF395 SLC26A9 RP9 SELENOI SLC25A29 RAB1A GCLM RELL1 SHISA5 ITGA9 ITGAV NPIPB12 LYVE1 CDPF1 MOB3B MADD PPP1R15A PKD1L2 TEX2 ELF2 CMIP MYL12A SRSF7 RND3 LRRC38 STOX2 SLC38A6 ZNF551 MLLT11 ABHD10 HMGN1 USP47 CLCN6 CHKA MGME1 WFS1 ACOT8 ARHGAP15 TPM4 ZNF616 OSBPL9 SCFD1 SH3BP4 RDH13 ABCA7 PGM2 KATNA1 IPPK PITPNM1 ENG CFAP53 PMP22 PKIG ZNF408 ANKRD9 STAB1 NRIP1 DYNLL1 CPEB2 SLC30A2 TNFAIP2 CYTH4 RASSF1 RSPO3 PKIA SLC37A1 SETD5 PDIA6 ACOT9 BCAT1 LRRC66 ARF6 MTMR3 ARPP19 POLR2A CTDSP2 ZNF319 USF3 TMEM201 MIX23 ATG14 TUBB8B ZNF436 SLC38A3 MAGI1 ABLIM2 MKRN2 NRAS ZNF594 CFL2 KLHL21 PHLPP2 SLCO2B1 ST3GAL6 NPTX2 IARS1 C8orf33 HNRNPK TGFB2 HAS3 WDFY1 ZGRF1 ZNF655 ZNF385C MAP2K1 KLF6 BSG BCO2 DUSP7 FAM20B TFIP11 CDH11 SDC2 ST3GAL1 GADD45G ZNF775 PRR12 RHBDF1 SH3RF1 MAGEF1 KANSL1 LONRF3 PIK3C2A SRRM3 SPOP RXRA TMEM87A FLNC TFE3 PAQR9 OSBPL10 ABI1 ZBTB48 TBC1D19 BCLAF1P2 B3GALT1 MYOG ZFYVE27 RNF146 LMO7 FNDC3B KAT7 RBBP8 ARFGAP2 BRD1 FAM20A GATAD2B UTP25 ST6GALNAC3 MAFB GCNT4 CCDC71L GABARAPL1 ESCO1 JAK2 BMP8A BCAS2 PELI1 TEK G2E3 ASB10 CEP95 EIF4ENIF1 HOXC8 TMC6 CCR1 PPRC1 MRC1 CTPS1 HSBP1L1 SPATA7 GNA14 OSGEP IER5 KDM4D HNRNPA3 PPP1R3B SLC39A14 GTPBP1 ZNF652 PSMB1 MLPH RAP1GAP2 SNX16 SVEP1 POTEG UBR7 EPOR MYL12B PEA15 CCDC117 MYO7B MYOM3 TMEM184B RBM12 NEU1 PLIN2 MAN2A2 TMEM233 ACAP1 MUSTN1 ACSL1 CCDC141 C1QL3 ZBED3 NR4A3 PPM1B UCP3 CPEB4 ZNF618 IL31RA PLEKHG2 C8orf58 C10orf88 TUBB4B ZDHHC18 NFATC3 TUBB2A SRC ZNF862 MYPN SLC6A8 RARA BRICD5 ATP1B2 YWHAG ZNF558 GNG5 TP53BP2 PELO PRPS1 PSEN2 ATXN7 CALU PLXNA1 LEAP2 NCR3LG1 KLHL33 ADCY7 UTP3 TMEM181 NINL MAP3K2 ZNF717 CRYBG3 RASAL2 FLVCR2 SPTAN1 COL28A1 MAP7D3 TTYH3 ZNF320 ADAMTS1 FAM181A WDR81 NFIB LCLAT1 CTNNB1 FLRT2 FRS3 CHODL MAF ZNF581 TAL2 HMCN1 ZNF507 CEP295 RBM20 H2BC11 ERO1B STRN FERRY3 MLLT10 SMIM14 ENDOV ZNF71 KCNJ2 GXYLT1 ALPK3 NCKAP1 FLNB CLCN4 FAM53B POLR1F IFRD1 PDCD6IP TSC22D1 HPS4 HOGA1 KIAA1217 CDYL MCU ZNF619 CEL BLOC1S2 DDR1 LATS2 PPARD NAB2 NEMP1 RREB1 SLC38A4 LMCD1 HSP90AB1 AGTRAP PFKFB2 GEM CAVIN2 DDN TMEM108 SEPHS2 LATS1 IL6R NADK ACTR3B SLN PACSIN3 CYREN ATP1B3 CECR2 SF3A1 ATXN7L2 FAXDC2 GLMP CREBRF BLTP3B RAB3D PLBD1 EFR3B GANC YRDC SBDS TBC1D15 FBXO34 DAGLB CDKN1A SLC35B4 ZCCHC8 MYO9A XIRP2 EPS15L1 ZFP2 FURIN KCNC4 SMAD3 PNISR TDP1 TYROBP CASP8AP2 MIEF1 FAM131A PHC2 ZBTB25 NDRG3 SEC61A1 ZBTB21 ADD2 EOGT TOPORS PER1 MSN GALNT10 SPTSSA CCDC28A DCAF8 MRPS25 FNBP4 TECPR2 LRRC59 SLC22A4 RNF216 IL1RAP SLC4A7 PPP1R37 IRF2BP2 CA4 FBN1 TRIM25 USP31 ZNF461 RBM39 SEC31B ST6GAL1 ISOC1 GPSM2 DYRK1A CDC37L1 EEF2K S100A16 VSIG10 GAB1 CD53 ZCCHC10 ZC3H12A COTL1 ZNF256 EIF4A3 LOXL3 OSGIN1 KCNT1 TMEM131L ASB5 CAST PITPNC1 DBF4 AKIRIN2 ATP8B4 C14orf180 WEE1 FAM174A LPGAT1 MAPK7 OAT ZNF281 ZFAT THAP3 CAPN5 GPRC5C LBP TRIM68 YWHAH SLC35F6 ABCC2 WARS1 CCDC57 LARP4 ZFP14 OTUD7B ZDHHC11B BICC1 H6PD ZNF608 EBF2 DENND2C GP1BA ARF4 PRODH KLHL41 IFI6 CYP27A1 STARD8 HSPA4 ZNF317 ADGRA3 UBE2A C17orf58 HEXA ZNF248 SMG1 SFRP2 AAGAB CTSB CPD MIS12 MAD2L1BP LRP12 PJA2 ALS2CL ACIN1 CEACAM19 BCAR1 ZNF84 HYAL1 DIPK1A GOLGA6L9 RTN3 ST8SIA5 TXNRD1 GK HNRNPR CD164 SSBP3 JUND ENAM SLC2A4 SOX4 ABCA1 ZNF610 NFIL3 SLC25A16 PATL1 SGK1 INHBE RCL1 ZBTB38 C14orf93 PPP2CA BHLHE40 WNK1 ARL4C MEDAG PLEKHO1 NFKBIA MUC20 XPO5 ACKR3 CENPN ATXN2L DDX60L ARHGAP29 MRTFB C1orf162 ATP7B DMTF1 SLC66A1 SMPDL3A EIF2B4 EBPL LRIF1 SGPL1 ARMCX6 TMUB2 ANGPT1 TTC9 MGLL NOTCH2 WLS TTC32 LRFN4 NBPF14 ZNF527 PAAF1 HSPH1 GOLPH3 UCK1 TRAFD1 ACTN2 RTL10 PTBP3 PRKAG2 ZNF727 HNRNPH1 OSBP PITX3 PAICS APBB3 RIOX1 TDRD6 TMIE LIG4 HACL2 KRAS BMPR1A CPT1B ALG2 LCAT SPCS3 YES1 HSPBAP1 AKAP6 DNAJB5 ING2 COL4A1 PHF21A VCL CX3CR1 FKBP10 GSDME SIGIRR SLITRK4 COX18 RNF44 USPL1 BRD3 ZNF607 ATP6V1C1 PLA2G15 MAFF ZNF865 TADA1 DKK2 AFAP1L1 SNAPC4 CC2D1B GPR137C SPATA2 CARM1 PRKAA2 MAP4K3 MAPK8 TMEM41A PIK3CD ARRDC4 HSPA1B ZSWIM6 MAP3K8 TOLLIP DBP ZNF839 DUSP2 FEM1B KCNQ4 CRISPLD2 RNF103 KIF7 FAM13C SAMD13 AMER1 RLF RIPOR2 THAP8 CLDN12 EEIG2 HSPA1A PPFIBP2 ITIH4 PLXNC1 SAT2 CCDC28B ZDHHC2 RPP14 NAGLU WDR3 UBTD2 SUCO SYNJ2 ANKRD17 ZNF335 FBXO10 TMEM63A TRIM65 FNIP2 HK2 ZMYM3 ZNF566 WDFY3 RBBP6 FEM1C TMEM263 ZSCAN26 MDGA1 MAP3K14 USP51 KLHL9 VASN QKI CSRP3 NPC1 CYP2U1 WRAP53 EYA1 COL4A4 SFPQ GAR1 TTLL4 FBXO44 SELENON TNFRSF21 TSC22D2 MT1X CSK ANKRD54 ING4 ARHGAP23 NR1D1 FHL1 TRIM32 IST1 ZYX SYPL2 DIPK2A DNAJA1 KMT2E BAIAP3 SBK1 SLF2 RRAGC CIART RCCD1 FIGNL1 C15orf40 IQCC FAM50B SLC26A11 CD14 SCAF4 NOLC1 SHISA2 ERFE PTGIR NCOR2 TPCN1 GSK3B ZNF77 ZDHHC9 SIAH2 EFHD2 LYSET COMMD5 FNIP1 EEIG1 SLC47A1 MAP3K20 C4orf33 EPB41L3 EIF4E2 RGS12 ARHGAP12 NPIPB15 HNRNPU RUNX3 THBS2 ZDHHC17 IL17RA CRABP2 TUT4 ERN1 VASP EAF1 JUNB KLHL15 APMAP SLC35F2 MAPK6 HEY2 ABCA5 ZNF232 B3GALNT2 FNBP1 NFKB2 ABLIM3 CHP1 CENPC NR1D2 PLPP7 ARK2C EIF1AX CDC42 ATP1B1 SNAI3 FRRS1 DHX9 ABCB1 SMPX H4C14 FYTTD1 RHEB ZNF195 C2CD5 CREB5 MSMO1 STC2 TMCC2 LARP1 MEAF6 IRAK1 AKAP19 TBC1D8 DUSP11 PDAP1 FGD5 SLC16A9 CHRDL2 VAMP1 ABRA GSAP DGCR2 ZFAND5 CCDC80 RAB7B CSF1 ZNF429 PIK3IP1 BAIAP2L2 ZHX2 ATG4C PABPC1 FIGN MMACHC ATF7 CKAP5 RNF115 SRGAP3 SEC31A PAM N4BP2L2 TAS2R4 FHL3 IGFBP5 ZNF808 ZNF280C SLC38A7 VPS37A BEST3 NOL4L MYO5C ZNF554 SMAD1 UCN NOCT SLC35E4 MTMR14 PLCL2 ERCC4 VPS18 WBP2 ARL10 NPIPB11 EN1 TNS1 FN1 NPAS2 CDYL2 CLMN SBK2 CLEC2L RAPH1 JAK1 QSOX1 DGCR6 KRT31 OXSM ANGPTL1 MPHOSPH8 MXD1 PHLDA3 NHERF1 PSMA1 FNDC4 PSME4 BMP2 SERPINB8 CCER2 NEDD9 SOCS7 SLC12A2 AKAP1 GGNBP2 KDM6B ENPEP TMEM192 EFR3A ANKRD1 IFT20 DNHD1 BCAT2 FGD2 RASSF5 PIAS4 TOR1AIP2 SNX1 TP63 UAP1 CRY1 STARD7 RILPL1 ZNF747 CYTH1 CIPC PIP4P1 GPATCH1 SLC25A36 MYOF NANP PHF13 KALRN RANBP2 RASGRP3 DDIT4 JMJD7-PLA2G4B KDM5C GLRX3 CAPN2 KLHL38 HSD17B12 CDV3 RAB15 WSCD1 ATXN1L IP6K3 PPM1D ADAM17 ARID5A ACTN4 BLOC1S3 STRN3 B4GALT5 LILRB3 SMIM29 AFF4 GPX3 WFIKKN2 CSGALNACT2 PIK3C2B SMCR8 NFE2L2 GATAD2A GPAT3 TTLL7 MYO18B BNC2 CDC50A RELT HDGFL3 FOXRED2 SLC6A1 LRIG2 TBC1D20 TRMT2A RIOK2 ORC2 BTG2 BCL2L1 EZH2 FAM13B TRAF3 PLIN4 PGRMC2 PKD1L1 KIF1B SEMA3C KLF8 LOC128125822 ZBTB16 RNF144B CIITA ZNF225 LYPLAL1 ILDR2 ABCA10 MAPRE2 ASXL2 H4C8 TMEM140 MKRN1 LRRFIP2 CRYAB ARFGAP3 TNFSF10 ANKZF1 SCN2B PDK4 ZNF768 SNCB GGT7 AP1S2 HYLS1 TIMM44 SMTN AQP3 PRDM2 CIP2A AAAS PKP1 PTPN21 SATB2 LMBR1L HHATL CES3 SCHIP1 PLEKHM1 CACNA1S CLIC4 STEAP4 TBC1D9B SLC35D1 VDR CHMP4B SNX8 NFX1 CCNC PLEKHA5 RNF38 ARCN1 SUZ12 ADAM15 SCARB1 VAV3 PACSIN2 PPP1R27 UBAP2L ZBTB4
Column: 41598_2021_3393_MOESM2_ESM.xlsx-RRHO_-_B1_ECC_vs_CON-Common_unique_gene_lists
Caption: ‘single-bout’ study9, 234 (93%) were identified in the current work and 97 of these (4**1**)  Supplementary Information 2

Paper: PMC8671437 (part 3 of 6)
